Paper: PMC8149783
Gene lists read by software from the paper's tables and supplementary files (Rummagene). Names were converted to human gene symbols, whatever the organism studied; row order is not kept.

Column: fpsyg-12-654690.nxml--Unnamed_0
Caption: among media internalized pressure, social physique anxiety, weight control self-efficacy, and sports participation (see **Table 4**)  Related analysis on college students’ media internalized pressure, social physique anxiety, weight control self-efficacy, and sports participation (N = 1,194)MIMPNESPSCDSESEESPN
Genes (7): DSE, ELANE, ERMAP, MITF, PPP1CB, SPN, TFF2
